Source: Rummagene, which extracts columns of genes from supplementary tables. Genes are given as human symbols even where the study used another organism, and not in the table's order.

Genes (27): ABCC1 ABCC4 AGR2 BCL2L11 BIRC5 CD274 COP1 DAAM1 DUSP4 FEN1 FSTL1 FYN MAP3K1 MCL1 NAMPT NOTCH1 PBLD PRKD1 PTEN SMAD3 SMAD4 SPP1 STMN1 UCP2 WNT1 YWHAZ ZEB1
Column: 12935_2021_Article_1873.nxml--Target
Caption: associated with DOX resistance in BC for the first time in the world (Table **1**)  All of the miRNAs associated with Doxorubicin resistance in BCWNT1FSTL1DAAM1NOTCH1NANOG and SNAILPRKD1PTENVEGFA and FGF2PI3K and AKTTRKB and BMI1ZEB1YWHAZDUSP4FYNMEKK1BIMMCL1BIRC5PDL1PPIA and BCL2RFWD2CDK2, E2F1, and E2F3FEN1REV1 and FANCFABCC1MRP1MDR1ABCC4UCP2SMAD4SMAD3PBLDSTAT3 and HIF1OPNAGR2NAMPTSTMN1

Paper: PMC8170947
